Paper: PMC11657287
Gene lists read by software from the paper's tables and supplementary files (Rummagene). Names were converted to human gene symbols, whatever the organism studied; row order is not kept.

Column: 40001_2024_2191_MOESM2_ESM.xlsx-Sheet1-genes
Genes (271): FTL, JUN, ISCU, SQSTM1, PRKAA1, MAP1LC3A, SETD1B, ZFP36, MAFG, NF2, RRM2, DUSP1, BRD4, RELA, ALOXE3, ATG3, MAP1LC3B, LPCAT3, CA9, RB1, PEBP1, ZFP69B, NOX5, TP63, AIFM2, SCP2, RPL8, HERPUD1, SRXN1, TUBE1, NOX4, HMOX1, PRDX1, FTMT, GABARAPL1, MAPK8, TF, CHMP5, BNIP3, ARRDC3, GLS2, SLC7A11, ATF4, AURKA, FLT3, KEAP1, DPP4, ACSL6, DDIT3, CDO1, BMAL1, HMGCR, OXSR1, PIK3CA, ENPP2, OTUB1, GPT2, YWHAE, EGFR, SLC1A4, AKR1C3, GABARAPL2, MAPK1, CDKN1A, ZEB1, AGPAT3, PTGS2, VEGFA, TP53, GPX2, DNAJB6, GPX4, SLC2A3, BECN1, DDIT4, DUOX2, MT1G, SLC2A12, NOS2, CDKN2A, IREB2, ALOX15B, CXCL2, GABPB1, BID, ANO6, LAMP2, ACSL1, PHKG2, STMN1, NOX1, IFNG, ACACA, PML, EMC2, PCK2, ATG5, PROM2, CRYAB, ALOX12, LPIN1, HRAS, SLC2A1, ATP6V1G2, FDFT1, CFTR, ATF3, ALB, PLIN2, NCF2, VDAC3, MYC, ATM, SLC38A1, SLC40A1, PRDX6, HSPB1, TGFBR1, MUC1, ACSL5, KRAS, CISD1, HAVCR1, DRD4, DUOX1, ATP5MC3, ULK1, FH, SLC3A2, SLC7A5, TMBIM4, HILPDA, EGLN1, PLIN4, CS, CHAC1, PRNP, IDH1, CARS1, PANX1, STAT3, HSD17B11, ABCC1, MIF, CBS, SAT1, HSPA5, SP1, CAPG, ALOX15, CP, GCLC, VDAC2, VLDLR, NFE2L2, ATG7, MIOX, HIF1A, ALOX12B, TRIB3, ACSL3, ITGA6, G3BP1, MT3, TLR4, NCOA4, ZNF419, GCH1, CYBB, AKR1C2, SELENOS, RGS4, MAPK3, ANGPTL7, HNF4A, G6PD, MTDH, BAP1, SOCS1, SAT2, CD44, IL33, TSC22D3, ATG13, EIF2S1, LURAP1L, ELAVL1, SRC, IL6, FANCD2, CAV1, DHODH, RIPK1, HIC1, UBC, ULK2, EPAS1, STEAP3, TFR2, MAPK9, MAP3K5, HELLS, ACO1, SLC39A8, PRKAA2, SLC39A14, HBA1, MAP1LC3C, LONP1, MTOR, GOT1, SLC2A6, PGD, ACVR1B, HSBP1, PSAT1, NNMT, HAMP, GCLM, FBXW7, GSS, TFRC, PCBP1, KLHL24, WIPI1, SNX4, JDP2, TXNRD1, BACH1, EGLN2, FADS2, FTH1, SLC11A2, AKR1C1, EIF2AK4, GDF15, TFAP2C, SIRT1, ALOX5, LOX, ACSF2, NRAS, SLC2A8, SCD, NQO1, TXNIP, TNFAIP3, PCBP2, ATG16L1, ATG4D, MDM2, DRD5, NFS1, WIPI2, SESN2, SQLE, MAPK14, XBP1, ACSL4, CHMP6, YY1AP1, CEBPG, NGB, MYB, HMGB1, CISD2, HSF1, ASNS, SLC1A5, NOX3, SLC2A14

Column: 40001_2024_2191_MOESM4_ESM.xlsx-Sheet1-Unnamed_0
Genes (98): TFRC, STEAP3, TRIB3, ALOX15, PRKAA2, RRM2, CDO1, STMN1, MAP1LC3C, ALOXE3, MAPK3, NGB, CEBPG, CRYAB, TFR2, SLC7A5, TSC22D3, ZFP36, MYB, TP63, PGD, MAP1LC3A, CISD2, CA9, GLS2, ISCU, EPAS1, ZNF419, PROM2, HBA1, SLC1A5, GPT2, GCH1, CDKN2A, SCD, LPIN1, SLC7A11, ALOX12B, HSD17B11, SLC2A3, CISD1, RGS4, MIF, HELLS, ULK1, NRAS, CHAC1, TXNIP, GCLM, SQLE, KEAP1, PCK2, ATP6V1G2, GABARAPL1, IL33, JUN, CAPG, MT3, NQO1, HIC1, SLC2A1, TUBE1, DRD4, ATM, NCF2, FTMT, IFNG, DUOX2, GLS, CYBB, ALB, AURKA, PRDX1, MDM2, ULK2, PSAT1, MIOX, MT1G, CFTR, SAT2, BMAL1, ZEB1, BID, ACSL1, HAMP, PLIN4, CAV1, PLIN2, ANGPTL7, DUSP1, ENPP2, TLR4, FANCD2, SLC40A1, SIRT1, GSS, MUC1, SETD1B
